Gene lists read by software from the paper's tables and supplementary files (Rummagene). Names were converted to human gene symbols, whatever the organism studied; row order is not kept.

Genes (20): BCL2A1 CCL5 CLDN3 DKK3 GABRR1 GPR26 GRAP2 GRIA1 HLA-DOB ID3 IL13 IRS1 KRT9 LGALS2 LHCGR MLF1 RRBP1 SGCE TNFRSF11A TULP1
Column: 12920_2021_1140_MOESM1_ESM.docx-2-Features
Caption: Our work identified **1**  Additional file 1. Supplementary document

Genes (18): C6orf52 CABP5 CACHD1 CCL19 DNMT3L EBF1 FCGR2C KLF11 LMAN1L LRRTM4 MBOAT2 NAMPT RBM24 RBP7 SFTPD SIGIRR TPPP2 TRHR
Column: 12920_2021_1140_MOESM1_ESM.docx-2-Features_1
Caption: Our work identified **1**  Additional file 1. Supplementary document

Paper: PMC8684160
